Paper: PMC7291138
Gene lists read by software from the paper's tables and supplementary files (Rummagene). Names were converted to human gene symbols, whatever the organism studied; row order is not kept.

Column: toxins-12-00276.nxml--Gene
Caption: bovine serum albumin (BSA) in PBS with 0.01% Tween-20 (PBST) for 1h. Primary antibodies (**Table A3**)  Primary antibodies used in this studyOCT4SOX2OLIG2NKX6.1TUJ1ISLET1CHATSNAP25VAMP2SV2 (SV2A/B/C)GT1bGD1aβ-Actin(HRP-coupled)
Genes (14): VAMP2, STX1A, SYT1, SNAP25, PPIA, RPS23, VAMP1, SV2C, STX1B, ST3GAL2, ST3GAL3, SYT2, SV2B, SV2A

Column: toxins-12-00276.nxml--Antibody
Genes (8): ISL1, NKX6-1, SNAP25, CHAT, OLIG2, POU5F1, SOX2, VAMP2
